Paper: PMC5053694
Source: Rummagene, which extracts columns of genes from supplementary tables. Genes are given as human symbols even where the study used another organism, and not in the table's order.

Column: oncotarget-07-27874.nxml--Molecule_Name
Caption: were found which showed significantly differential expression (≥ 3 folds) between the groups (Table **2**)  PCR array resultsITGA1ITGA2ITGA3ITGA4ITGA5ITGA6ITGA9ITGA10ITGAAvITGAAXITGAAMITGB1ITGB2ITGB3ITGB4ITGB5ITGB6ITGB8Id1Id3CD44VCAM-1THBS1THBS4THBS3THBS2MCAMDSC2SDC4CDH1
Genes (24): CD44 CDH1 DSC2 ITGA1 ITGA10 ITGA2 ITGA3 ITGA4 ITGA5 ITGA6 ITGA9 ITGB1 ITGB2 ITGB3 ITGB4 ITGB5 ITGB6 ITGB8 MCAM SDC4 THBS1 THBS2 THBS3 THBS4
